Paper: PMC5966864
Source: Rummagene, which extracts columns of genes from supplementary tables. Genes are given as human symbols even where the study used another organism, and not in the table's order.

Column: 12864_2018_4776_MOESM3_ESM.xlsx-Additional_file_3-Symbol
Caption: chicken lines. We found 521, 141, 882, 979 and 169 DEGs (Additional files 2, **3**)  Table S2. DEGs identified in liver of E12 embryos between the fat and lean lines. (XLSX 27 kb)
Genes (111): LARS2 MEAF6 TCERG1 CISD2 MED1 FABP2 ELMO2 XPO5 NDUFB10 APEH C1QBP FOXG1 TIMM23 TMEM150C UTP18 TOMM22 UFM1 GPI GLRX2 AKR7A2 MB HBZ PHACTR4 CDV3 MRPS31 PFDN1 HSD17B12 MED10 KNTC1 SZT2 VCPKMT CPSF4 MACROH2A1 GNL2 PTGES2 ITIH3 UBE2D1 ABHD6 HABP2 AARS1 IFNGR2 IFI27L2 RUSC1 ZPR1 PLEKHG5 AS3MT ACSM5 PREPL NAPRT DNLZ HMGCS2 UBQLN4 NET1 MUTYH JMJD8 FSAF1 CCN2 SLC17A9 KLF15 ARNT PIWIL1 ALDH7A1 PEF1 BTBD1 AKR1B10 RNF103 LTO1 LYRM2 ABI3BP IYD HSPA9 CHD1L DPH6 POR MT3 L3MBTL2 ZNF407 TAX1BP1 ERLIN1 STK39 RBL1 DPYSL3 CPT2 MTMR9 GUCY1A1 OTUD7B CDIP1 SERPINA5 ADH1B CEP57 MANSC1 SNRNP35 GATC GTF2A2 BAP1 SLC16A5 PNO1 TINAG COPS9 PIP5K1A LRRC8D HYAL1 LPL SFTPA1 APOA4 NSUN4 IRF6 SFT2D2 ARSD RPA3 GDE1

Column: 12864_2018_4776_MOESM6_ESM.xlsx-Additional_file_6-Symbol
Caption: between the fat and lean chicken lines. We found 521, 141, 882, 979 and 1**6**  Table S5. DEGs identified in liver of E21 embryos between the fat and lean lines. (XLSX 31 kb)
Genes (135): KLHL2 CTRC SMDT1 TRA2A TPI1 SIK1 NCAPG F9 ARPC2 BHLHE40 HSPA9 IRF2BP2 CPA2 BZW2 UFM1 KRT75 STAG1 GET4 BAP1 MAFF IFI27L2 GRK2 SUSD3 SERPINB10 NUF2 UBE2D1 TTC32 DSE IRF7 TRAPPC2L MCL1 EMC3 CFAP97 LMO7 JMJD8 GPX3 DEPDC7 NDUFB10 PLBD1 B3GNT2 ABCD3 CHD1L SH3BP4 PNLIP REV3L GABPB2 GADD45B TCF25 PPA1 CIRSR SERPINA5 PHACTR4 NAPRT RAB3GAP1 KNTC1 KYAT1 INSIG1 HBG2 SLC4A10 CALML4 SST AMPH NAPEPLD RPL13 TMEM184B XPO5 TIMM23 AKR7A2 DUSP10 ADRA1B BRD4 HOMER2 TAB1 HSD17B12 AGTRAP AMDHD1 LAP3 XPR1 BCAR1 TMEM79 CMTM3 ALDH7A1 NDUFB1 PIP5K1A SMC2 MIB2 TUBB2A S100A11 COPE IRAK2 METAP2 LGALS1 NDUFAB1 MRPS26 CPA1 GFUS NBN CCND3 CDA FBXL5 PGD FOXRED1 PCK1 FOS SMCHD1 CYP4B1 MX1 ZFP1 CDC16 MAN2B2 ELMO2 SWI5 CEBPG RND3 UBR7 CCDC86 ALDH9A1 CAMKK2 MRPS31 LIPT1 WDR12 KXD1 VDAC3 MRPS28 UBE2I KIF4A DTX3L CP RRAS2 DCTD GCNT7 TSPAN8 LAMTOR5 MMACHC CDC34

Column: 12864_2018_4776_MOESM5_ESM.xlsx-Additional_file_5-Symbol
Caption: compared the gene expression profiles between the fat and lean chicken lines. We found **5**  Table S4. DEGs identified in liver of E17 embryos between the fat and lean lines. (XLSX 138 kb)
Genes (834): ARPC5 RPL15 NHERF1 IL22RA1 HERPUD1 PM20D2 FAM76B PARK7 SNAI2 SSBP1 BHMT TADA1 MTRR TPT1 THOC5 KLHL8 SMC2 AR UNKL ACOD1 DGCR8 CNTF ANKIB1 GNL3 HSDL1 KIF26A SLC12A9 MGST1 CERCAM RCHY1 DCTD PTPRR NADSYN1 HDDC2 SGCB DDX27 SLC38A4 HAL PTPN2 COXFA4 DOP1A HTRA3 SDR42E1 ADAT2 RAB5C RFXANK MED16 DUS2 GFRA2 B3GLCT MDH2 ELOC GLCE ADI1 PTPRK ACADSB SNAPC5 SUCLG2 UBE2D2 RABEPK NUDC KLHDC3 VMA12 ANXA8 NDUFA9 LCLAT1 SERPINA9 XPO5 ZC3H12C SMAD7 USP16 LARS1 DHX30 WDR91 COPB2 ZMPSTE24 CD59 MORC3 IRF6 ALDH7A1 HAUS2 COPG1 SWI5 EPB41L3 CCDC47 MLLT10 ACADL RCN1 CYP3A4 TFG LIPC TP53I3 ERGIC3 PHKG1 TRAPPC2L WDR5 HERC1 MPP4 GRK2 AP3S1 FGF19 INSIG1 SLC4A10 PHPT1 PDRG1 TPI1 TFRC TBC1D8 CDC5L EMILIN2 REV3L SBNO1 SENP6 STX2 CASP6 RNF34 RHOC SERPINA3 C1QB HIGD2A ARL8A WDR1 SMARCA5 ACSS1 MFN2 WDR76 IRAK4 CCNG1 TXNDC5 SINHCAF ZC3H14 TMEM243 GTPBP8 MARK1 WASHC1 NDC1 ACE2 LRPAP1 MRPL51 BPI PARVB ENTPD6 CHCHD4 C1QC HMGCL SRSF7 PEX6 MRPS11 TTC14 GMPPB SUDS3 TTF2 PALLD TMEM165 RFFL GTF3A CAT PLCH2 PPP2R2A KANK1 VDAC1 MDM2 UBE4B TTC1 DOCK10 SOCS3 RPP14 FAM20C GLYR1 TMEM98 FAM234B KBTBD4 ICMT LDHB CCDC127 STK26 SALL1 HDAC1 APOA5 TMEM106B ALG13 GANC GRAMD1C COMMD7 DEGS1 LONP1 AIF1L ACBD7 CRLS1 CDADC1 POFUT2 LARS2 HDAC7 MCM2 GNB5 TCF21 NR5A2 MRPS31 ACTC1 TMEM79 MKI67 RILPL2 IRF1 TTC6 SEC31B CHMP7 ARF1 PYGB CHUK BTG1 RBP5 CYP1A1 SMDT1 PDP2 ASH2L DCAF13 CLC RXRA ZNF207 MCL1 SACK1H MRPL33 ECHDC1 ADGRG1 PIN4 TIMM23 YY1 TPP1 GTF2A1 AURKAIP1 HEPH MFSD11 CAB39 MYO1B CD4 PPIL4 NTAN1 ELF1 NUS1 SEC61G PUM1 HS6ST1 COL4A2 UPB1 RELL1 RPS2 EIF4E2 FABP2 ARL6IP4 RPN1 BDH1 BHLHE40 NAT10 CLINT1 ADCY9 UXS1 RNPEP SLC17A9 ACSF2 DYNC1LI1 TRERF1 CP STX7 TMC5 KMT5B CEP78 SLC17A5 SNRPF ADAT1 CCS FAM20B SELENOK CHIA RRAD BAG3 RANBP3L NRDC CHAC1 ATP2C1 COPS4 CDCA3 ESS2 RPS4X PLEKHM2 ATF4 IFT52 MRPL20 EXOC3 RLF HYCC1 TTLL5 GPI RPS27A NCOA7 CHCHD3 CLP1 RPUSD4 CTNNBL1 SELENOP FGB IWS1 RAI14 EYA3 WASF1 MT3 KIAA2013 RRAS2 ERLIN2 CRYZ PDCD5 SERPINA10 ADGRL2 BPGM DNAJA3 KCNK1 LSM4 ZDHHC6 SDC1 BTBD1 AS3MT LRRC40 MNT AGAP3 ABCB1 BMS1 DNAJA1 UAP1 IARS1 SLCO2A1 HSPA9 NCOA4 MTMR9 GLCCI1 AGXT ACOX1 JMJD8 AMBP BPHL IDH3B ACSM3 BECN1 PCK1 UNC93A NKTR CD55 CPOX ITGB2 CCDC80 SCFD1 PDIA6 EPB42 VIPAS39 YBX1 HSD17B12 ING1 NTAQ1 QPCT ACSM5 CREG1 PHTF1 SORL1 PIK3AP1 GLO1 PARN RETSAT SLC25A3 HSP90B1 AGPAT4 GNS PDCD2 CRYL1 YARS2 LYVE1 SIRT5 USP14 BCCIP GYS2 HIGD1A FAM149A SPDL1 CLCN5 EMC3 NEB PTPRF TRDMT1 MRPS21 GPBP1 NAXD ITPRIPL2 COPG2 CDA MOV10 TOP1MT GPX4 DLD UBXN4 ASNS SIKE1 HNRNPA2B1 CADPS2 TMEM41A HMGB1 AMDHD1 TTC36 MYLIP EXT1 RNF146 RASA1 AK2 STUB1 TM4SF4 LPL CFH MTDH GNPAT KIAA1958 ADRA1B XPNPEP3 MTFR1L CROT TNFRSF1B ZRANB2 ABCA8 WDFY3 UNC50 YIPF5 PIP5K1B TMCO6 HYKK PHF20 KPNA1 DTX3L NEK1 PFDN1 ZNF608 IYD PAH RNF215 CTNND2 ALG1 CTSB AVEN REV1 ACTB SLC25A32 APOO CHCHD2 ERG28 WASHC3 PSMA5 HYAL1 TMEM11 FZD3 ANKRD9 VPS26A HADHB MTA1 ZFPM2 KLF15 CFI MRPL21 STBD1 FDXR TK2 PRELID3B CHEK2 RACGAP1 MYH11 IL1B TUBGCP4 HHEX JAK1 ADD1 ACTR6 CIAPIN1 PPA1 IFI30 GNPTG NUDT16L1 GALNT12 RPS13 CNOT7 ESCO2 PSMC1 GORASP1 RNPS1 NUP107 RABGAP1L TOMM22 EMG1 MEAF6 PRKAB1 CD38 AKR1D1 EED TOMM6 NOC4L KNSTRN GPRC5C IL1R2 PLEKHG5 SLC27A2 CPT1A MRPL53 NIPSNAP3A RAB5A SAP30BP RELB NAA15 BST1 SAP18 GMNN TM9SF2 HERC2 FUNDC2 PIGG PNRC2 HYOU1 LPCAT3 ODC1 LNPK SNAPC4 ZC3H13 PRNP SEC24D DSE PABIR1 SLC35E3 PML GYG1 MGP FNBP4 PTGES2 FLCN RPS25 CADM1 UTP15 MYBPC3 ADM CSTA ACSBG2 CPSF4 UROD GK AFTPH SPRED1 NIFK ADSL TNNC1 ALDH3A2 SFXN2 REEP6 LUM PUS7 EGLN3 MRGBP AEN MED9 MTHFS LLPH CIAO2A SCARB2 DKK3 MT4 ARNT ZDHHC9 OAZ1 TAF4 PRXL2C NUP43 FANCL HSP90AA1 ZYG11B ALG14 DDOST ZNFX1 NSUN4 PIBF1 NUBPL NUB1 ADH5 IFI27L2 XRN2 PRIMPOL CNOT1 ILK BAP1 MTBP RNF128 CCDC86 SPCS3 SEMA4B SCD5 AP3D1 ISG20L2 PRMT3 SDF2L1 ANKRD49 CUTC CASP2 ZRANB1 DENND1B ODF2 AVL9 ESCO1 NDUFA5 BTG2 ZNF777 TXNDC17 NFS1 MATK BNIP3L HNRNPAB SMCHD1 LGI2 ITSN2 FBF1 VPS33A AFG2A NSA2 AREL1 SMARCAL1 INTS10 SERPINA1 RPL10A POLR2D BDH2 NUBP1 ALDH5A1 ABCD4 HBZ THRSP ADGRA2 RFT1 PCYT2 SNIP1 TMEM200B C1QA NDUFA7 MYO1C UBE2E2 TNS1 MPC2 SEPSECS CBFB GNPTAB SAMHD1 TP53INP1 PIK3IP1 RNF114 ENAH CWC25 TMEM150C RPAP1 WTAP SPDYA RPL24 KDR RNF103 EME2 FZD2 CDIP1 RHOB PRPS2 SLC28A2 ELOVL5 KYAT1 FGA PBX3 NDUFB1 ABAT ASPA RSU1 PRADC1 FOS MAP1LC3A SEC11C STK17B RABEP1 HNRNPK ALDH9A1 TXNDC12 NGLY1 SHROOM3 IVD DNAJC10 DNAJC14 LSM14A ZDHHC2 FABP1 PIK3CB TPRG1L EIF4A3 MRPS10 LPAR4 ARL2BP MRPS26 SDCBP PLRG1 GCNT7 SNAPC3 TAF15 RASD1 SIRT4 KLHDC4 FCF1 QPCTL CYB5B ST7 VAT1 UBE2V2 EREG PIMREG E4F1 IQGAP1 KDM4C AP5M1 DDX3X C1QBP GNAI1 ABCC5 CENPL RPS15 HEBP2 LIPA ATOX1 ABHD13 PSMG3 F10 RAB28 PPIH DIP2B CDKN1B DDI2 IMPACT MRPL34 FAM168A TJP1 DNAJA2 SELENBP1 SLC49A4 MKRN1 MTERF3 RBM22 GLUL CAMSAP2 MRPL15 SERPINB10 GAK TRUB2 DDX19B TMBIM1 HELZ ZFP1 LAMTOR3 RHOT1 HDAC8 UFM1 NDUFAF1 CLDN3 TANK POLR3F CRNKL1 ACP6 A2M METTL9 GSTT1 NANP ADAM17 ATRN TMT1A CETP SGK1 CSRP2 CASP9 METTL2A ARIH1 RCAN3 SRGN DPH3 CD83 CDC37L1 HSD11B1L CLEC16A SOD1 TAF1 CCNE1 EEF1A2 QRSL1 SYNCRIP STK39 STAU1 TBCC GLRX2 NOL8 APIP CYP2C18 PHB2 HSP90AB1 MRPL2 RNASEL LAP3 AKAP1 GEMIN6 UQCRC1 PSAT1 SDR16C5 FXN ZEB1 BLVRA CBY2 SEC22A MYL2 SLC30A6 TRIAP1 ATP6AP2 PICK1 SF3B4 AGXT2 CXCL8 DCTN4 NOLC1 OLFM3 RYK SUPT5H TMED10 RRP1B ABCC1 PIGT RNF126 KXD1 NUP50 RER1 SHPK

Column: 12864_2018_4776_MOESM2_ESM.xlsx-Additional_file_2-Symbol
Caption: To identify genes differentially expressed (false discovery rate ≤ 0.001 and fold changes ≥**2**)  Table S1. DEGs identified in liver of E7 embryos between the fat and lean lines. RawIntensity, raw copy number of tag; TPM, normalized expression of tag; log2 Ratio, log2 (fold changes of differentially expressed genes); FDR, false-discovery rate. (XLSX 72 kb)
Genes (438): CD3D TMC6 STAU1 MYO1B EED SUPT4H1 SLC4A10 TINAG MAFF CDC5L STUB1 RNF207 NIPA1 CNOT7 ANKRD49 GLT8D1 WDR91 AHCY LLPH NDUFA9 SLU7 HPGDS HCFC2 VMA12 BTBD1 HAUS3 CHAC1 RPAP1 SLCO2A1 TRERF1 PNO1 PRADC1 RCN2 GMIP NDUFA11 FAM174A TP53I3 TM2D3 COX15 DTX3L TRAPPC2L SELENBP1 ELF1 DPH3 BTG2 ANAPC10 ATOX1 ABAT ANXA1 MTIF2 RPS27A TTLL12 AMDHD1 PLCH1 ALDH7A1 GATA6 NCOA7 MEAF6 MRPL12 SERPINA1 PDE6D XPOT MKRN1 TM9SF2 AK2 RABIF CLDN1 LUM ABCE1 MAP4 RWDD3 NMRK2 DDX52 CYP51A1 MT3 SFT2D1 KRR1 SLC35C1 CLINT1 KRT8 NDUFB2 PDIA6 SMIM8 MRPS31 NOLC1 SAP130 TUBG1 APCDD1L SHROOM3 KPNA6 KGD4 TDRD9 B4GALT1 CRMP1 P3H3 SLC3A1 CYB5R2 GTF3A EIF4A3 RACGAP1 RBP5 THRSP MGLL TRIP13 THG1L GNL3 KDR COL14A1 ACSF2 SUDS3 ITPA AGAP3 ST3GAL1 SMARCD3 NDUFAF7 C1QBP HIVEP1 RNF126 ITPR2 AP1M1 MTMR9 PSMC5 FIBIN ARL8A MCL1 ERP44 HAVCR1 CNBP LAP3 DZIP1 PHKG1 CYP1A1 PCMT1 ARSD BAP1 PIK3AP1 THAP5 DPH2 CCDC137 MRGBP NOC4L HYAL2 RAB3GAP1 DHTKD1 MMGT1 NOL8 DCTD GLCCI1 GYS2 CREG1 HBZ HSPA9 GANC TRUB2 SGCB WASHC3 DAPK1 ALG8 BCAS3 CHCHD7 CADM1 IRAK4 NFU1 NDUFB10 SNAI2 F9 ADAT2 RNF128 SEC11C SPCS3 DAB1 MT4 RRP1B PON2 HAL CISD2 ANKIB1 EMP1 METTL9 UBXN4 MOSPD2 BMS1 WWP2 VAV2 UBE4B TOMM22 ACOT11 RCSD1 CP UNC50 ABHD6 CDCA3 PPP3R1 DIABLO OPA1 CD151 UBOX5 ESCO2 PIK3R3 KCTD6 GDAP2 CASK TNFRSF1B RPS2 PTCH1 CTNND2 GLRX2 KIF26A TMEM141 KCNJ8 GOLGA7 EIF2AK1 NUBP1 YBX1 EAF2 UBE2T FOXF1 UFM1 STK17B ATP2C1 EIF5B ANKRD9 TK2 ULK3 ALDH5A1 TCERG1 EMC3 SFXN1 PHACTR4 GLCE MYH11 SLC27A2 PPFIA1 ZC3H12C HECTD3 SRL NAPRT NDUFB1 FAM53A EXT1 USF1 SREBF2 WASL SPDYA SUMF2 MRPL34 MRPS26 NR5A2 ERBB2 NTHL1 WDR53 SFRP1 HDAC7 SLC35D1 TAF4 VPS33B MASP2 CSNK1G1 AP3S1 IGFBP2 IMP3 LRRC40 MDH2 SBNO1 PAH TNNC1 ACTG2 SIGIRR HSD17B12 DHX40 KARS1 BRCC3 RNASEL SPATA2L DNAJC14 TMEM204 TIMM23 ESCO1 LAMTOR3 COPG2 BPHL GORASP1 GABPB2 ANKRD16 SRP72 REEP6 CPQ PLEKHG5 FH ARF5 TESC SIDT2 GLG1 PSMG3 FBXL5 ESS2 RETSAT POLE GTF2A2 RNF103 PIGM TAF15 PDHX CASP6 NTAQ1 GATAD1 MRPS10 PIMREG RP2 PHPT1 DPM2 BPGM SELENOS ATP6V0A2 SCARB1 UBAC1 KDM4C TCF3 DNAJA1 CRNKL1 APPBP2 MITF NIF3L1 KNSTRN SNIP1 IYD KPNA1 PPP2R2A ARHGAP22 RPS15 PRIMPOL CALML4 RRP12 SESN1 RPS4X PSMB4 OGDH UBR4 TBL3 PCBD1 ARNT CCT3 HINT1 S100A11 TMEM41A ZC3HC1 FAM20B AS3MT SDAD1 SDCBP RGN CLDN3 CTSH ROCK2 MGST1 ITPK1 DERL3 HSP90AB1 ASPA ARL2BP GRK2 AGPS ADSL GSTA3 XPO5 DESI1 RMND1 MFSD1 LPCAT3 LDHB BORCS5 CPSF4 ERP29 DNAAF4 MYBL2 HYKK PDCD5 DTNB RIT1 PCSK9 SLC7A6OS NRBF2 TXNDC12 RASA1 SDR16C5 SOX17 CNOT6 OTUD7B OGFOD1 SLC22A23 GNL2 PLEKHM2 TPRG1L TBC1D22A MUTYH GNPAT NAXD SEC24D MST1 P2RX4 BIRC6 ZDHHC2 CD38 RPN1 FUNDC2 RETREG2 SLC25A10 AIF1L ADI1 NRIP1 BST1 DDX27 ABRACL ALDH3A2 CDIP1 KXD1 CCNG1 STARD4 CALN1 RAB28 ZRSR2 NUDC YME1L1 CCNE2 SULT1E1 AREL1 LARS2 APOA4 UBE2K SNAPC5 DCTN5 FABP1 MTHFS MIA3 SAMD12 RPL4 HSPD1 WDR5

Column: 12864_2018_4776_MOESM4_ESM.xlsx-Additional_file_4-Symbol
Caption: the gene expression profiles between the fat and lean chicken lines. We found 521, 1**4**  Table S3. DEGs identified in liver of E14 embryos between the fat and lean lines. (XLSX 125 kb)
Genes (734): AURKA UBFD1 GALNT7 NCSTN RFC2 CD81 PTGES2 CHCHD3 MOV10 NDRG1 RAB5A ZFC3H1 RDM1 DPYSL3 SIDT2 EIF2AK4 SNX33 BLOC1S4 PFKFB3 SERINC1 TMPRSS2 SLC35D1 INTS2 IYD NCK2 COPG2 LARS2 C2CD2 PUS7 TOM1 LRRC41 THOC3 TRIP13 TMT1A NDUFAB1 CYP1A1 CYP8B1 CAB39 APBB3 MED28 ANXA7 GOLGA7 RDH14 HYAL2 DYNC2H1 ALG12 CDC34 WDR5 VPS11 MYH10 DPH2 OGDH FAIM CYB5B EIF2S3 XPO1 ABCE1 VPS33B DDX19B MRPL57 TSPAN7 ATP5MG ACSM5 IMP3 CASP6 STK17B SERTAD2 HSPA9 AKR1D1 FABP6 ITGB1BP1 F11 YME1L1 SUPT5H UBE2K SLU7 CALML4 HADHB RBM22 C8A MED4 MGLL HAUS3 SUMF2 NPC2 NMT1 SMIM8 SFXN3 CITED4 CDCA3 MRPS10 CDA EXOG KXD1 LAMTOR3 AKR1A1 ZC3HAV1 FGGY MIA3 ADRA1B TNS1 HMOX2 ZCCHC2 FBXO45 SLC25A29 SLC38A2 TMEM150C PNISR TMEM259 MRPL20 NPM1 SNW1 GOLGB1 ZCCHC7 NDUFB1 XPO5 LLPH EIF3L SDC4 CLPTM1L DAPK1 KLHL24 EIF4EBP1 VMA12 CAPZA1 SLC7A6 HSPD1 CHCHD7 DISP1 DOCK9 ZDHHC9 RPL10A XPA OTUD7B CHIC1 DUS3L ACTR8 TP53INP1 ACP6 SLC17A5 ACOX2 SCAF8 NMI CCDC86 NUDT13 RPL13 SNU13 GNPDA2 PEX10 MYG1 NAT10 KANK1 GTF2E2 SEMA6A TMEM141 MRPL12 RND3 BUB1B HAVCR1 TBC1D31 CAT ADI1 PLXNB2 LPL CFAP97 RGN SRPK1 ATRIP LCLAT1 NDFIP1 DENND2A MRPL44 BRCC3 PHKG1 RER1 METRNL FRMD4B ENDOG BTBD1 ESCO1 NCOA4 DEDD DNAJC28 ELOC SFXN1 ZFP1 DPYD NACA ERP29 TSPO2 SYNJ2BP SLC6A9 MAN2B2 METTL14 NDUFB2 ELMO2 STRAP DHRS11 ADSL LIPA DOCK1 ACVR1 TKT PTPRF FAM20C PRC1 C1QC MRPS26 CIAO2A DNAJC2 MDFI NTPCR MYBPC3 MTA3 COL13A1 FARS2 ACTB NUS1 SRPK2 INO80C TP53BP2 MRPS28 TAB2 SNF8 GAS6 SCAI ELOVL1 LSM4 CERK SPCS3 SELENOS RBP5 CASK TPD52 NUBP1 BMP10 TRAPPC2L ATP5MC3 PPME1 RIPK1 TRAPPC2 SLCO1B3 HNRNPK TMEM38A NUP50 ARGLU1 THOC1 CNIH4 RNF103 KIF26A UROC1 MRGBP WTAP SLC5A7 MCM3 MRPL13 IMPACT TMC5 POFUT2 TCF3 PSMC5 YTHDC2 ABCC6 ARL6IP4 BPGM PCMT1 CNDP2 JMJD4 HIGD2A DNAJA3 PTPRR SLC38A4 GDE1 HSPE1 INPP5K CKAP4 ABCA9 HSD11B1L CPD RAB3GAP1 DYNC1H1 TMEM41A PLEKHG5 AK2 MAGOH PLCD1 CD276 UXS1 MAP1LC3A FSCN1 WDR53 SRP72 ERP44 RPS20 GTF2A1 LIN52 RHOB TAPBPL BMS1 THNSL2 UNC50 NIPSNAP1 DTD1 KDR GSPT1 GCHFR CDIP1 MMGT1 AP3D1 CGN CNBP NIPAL3 B3GNT2 PRKAB1 STK4 SLC17A9 PHF12 CDK5RAP1 COG4 UBE2V2 ULK3 DBF4 MFF SUCLG2 RPL17 SHOC2 MANF NDUFA7 MORN4 VMA21 KIAA0753 FABP2 IVD INSIG1 ABCD4 SNAPC3 TOP3B MFN2 ZFHX3 LTO1 OAZ2 SMCHD1 TPST1 ARL3 RPS6 SNAP47 CLDN1 MAFF PKM RALB BID APOA4 UQCC1 RPS14 TADA1 ADH5 USPL1 RRM1 CD36 IDH3A TTC1 VAT1 SNAI2 XPC UGCG TMEM170A KRT19 TARS3 RAD51C TSR1 EMC2 DHTKD1 CLINT1 NXT2 TNNC1 CTRC CFH ACBD7 CFI MRPL16 CAVIN1 AURKAIP1 TMEM200A EIF2S2 PRADC1 SRL IREB2 MRPS5 DCAF13 METTL9 DPY30 CAMTA1 RFXANK ADK UNC13D L3MBTL2 MAN1B1 MOGAT1 KRT8 PRMT3 PIGC PCBD1 C1orf216 UBE2G1 PTPN2 ERLIN1 PRKAG2 DPM2 CCDC81 DYNC1LI1 IARS1 MPP4 DCBLD2 NREP IGBP1 CDKAL1 IPO5 LIMD2 AKTIP UCHL3 CALN1 TBC1D7 GALNT12 ZC3HC1 INTS11 CNTF PLBD1 RRAD TTLL12 UBTD2 TCERG1 SUN1 DCTD STAU1 AZI2 APEH NUP58 ENO1 PAAF1 PDCD5 SWI5 VAV2 CPNE3 NDUFA1 C11orf52 RHOBTB2 ARFGAP2 TPP1 PSMG3 ALDH7A1 MMAA SLC48A1 MED6 AP1M1 CC2D1B PHTF1 VPS13D RAB14 MST1 TXNL4B LTA4H TOP1MT SUDS3 ZNF593 GAK MRPS11 ZPR1 FCHSD2 PWWP2B CMPK1 GORASP1 GBGT1 NMT2 CBR4 EXT1 F2RL2 LAPTM5 IFITM5 CCT4 VTN KGD4 NPEPPS FGFRL1 SLC1A1 AARS1 SFXN2 PLCH2 BOD1 ERAP1 MACROH2A1 SETD2 SMC6 ACP2 MYL2 RUNDC1 TINAG FUNDC1 NQO2 IRF7 NDUFA9 HDAC7 SMARCD3 MRPS21 RPS15 ACOT13 CCT3 SHROOM3 CAPZA2 ARHGEF12 CSNK1E YWHAH KPNA1 TJP3 HSPB1 NEB HEXB PSMG1 SAP130 SLC4A10 P3H3 NOL8 ARL2BP PALD1 CA10 ARID5B NDUFB10 PIDD1 HNRNPM THAP5 CLIC2 RPS12 MT3 SLC43A3 DTX3L RIT1 INTS10 MND1 EIF4E2 STUB1 URM1 SELENBP1 VCP SULT1B1 CD9 AHCYL1 TOMM6 RBM38 BST1 SLC25A10 APCDD1L VPS26A USP8 PIP5K1B TMEM128 SLC4A1AP TDG CTSS STAMBP CCDC6 TFAM EMC3 WDR81 TAF11 DELE1 RAD51 SLC35A4 RPL30 GPR37 TTR CD164 VPS35 PABIR2 MANSC1 UBE2E3 HEXA TAF5 TRA2B AS3MT OASL CEP104 VPS26B TXNDC9 ZNFX1 ATP6V0A2 WDR26 AP3S1 ATXN2 CHAC1 AGPS LGALS1 HYAL1 SERPINA10 VDAC3 MTMR9 MDH2 SRSF4 RPS27A ADGRA2 TRA2A ATOX1 NUP43 KAT6B ANXA8 SLC35A3 CENPL NFU1 ZYG11B PHC1 DDX6 HSD17B4 FCF1 CISD2 MED13 REPS2 FAM20A DARS2 ELP1 EIF2AK1 FARSB SCHIP1 ZFAND3 MAD1L1 ASCC1 BAP1 MTIF2 TRNAU1AP PPT1 KRTCAP3 RXRA RPL22 PTPN12 INHBA ALDOB CDC5L CPSF3 GNE SMG8 GTF2H1 PDIA6 TPRA1 EIF4A3 SLC35B1 SFTPA1 NARS1 MPPE1 COPS4 ZNF280D UTP18 TMEM200B CSTF2 PPA1 DESI1 POR MFAP3 MMD ADAT1 HDAC1 PLXNA1 SESN1 FBXL5 AGAP3 HBZ ABHD6 COPS2 CHCHD1 CIRBP SLC20A2 HYKK CASP9 AP2A2 NUDT19 OTUD4 SPATA2L PAM16 RFNG FN3KRP CKAP5 KNSTRN MTHFD1 FAM110D SNRPF PDHX GEMIN6 HIF1AN RP2 CSTA RABIF UBAC1 MCAT RCHY1 LY6E PLEKHM2 GLRX2 MEAF6 SULT1E1 RPL38 MRPL46 FKBP4 ST7 GNS SEMA3B NIPA1 DLST LRRC47 CEPT1 ZDHHC6 AGXT2 PACSIN3 USP14 PHETA2 TRERF1 TATDN3 RPN1 ITPR2 ADCK2 PLA2R1 GAL3ST1 RPS4X DNAJC10 TTC7B NUDT16L1 CHMP1B AREL1 DNAJC14 RCN2 NEDD1 ITGB5 SRGN EEF1D NBR1 TTC36 PGK1 DNAAF4 RPP40
